Gene lists read by software from the paper's tables and supplementary files (Rummagene). Names were converted to human gene symbols, whatever the organism studied; row order is not kept.

Genes (18): BDNF CNIH3 COMT CYP2D6 DRD2 DRD4 HTR1B KCNC1 KCNG2 OPRD1 OPRK1 OPRM1 PDYN PENK POMC RGMA SLC6A4 TPH2
Column: 41380_2020_1011_MOESM1_ESM.docx-0-APBB2

Genes (21): CASP3 CASP8 CASP9 CHRNA3 CHRNB2 CYP2A6 CYP2B6 CYP2D6 CYP2S1 CYP2U1 CYP4X1 EIF2S1 HRH1 HTR2A MAPK14 MAPK8 PLA2G4A SLC6A2 SLC6A4 SNCA XBP1
Column: 41380_2020_1011_MOESM1_ESM.docx-1-SLC6A3

Genes (29): ADRA1A ADRA2A ADRA2B ADRA2C ADRB1 ADRB2 BCL2L1 CRH CYP1A2 CYP2D6 CYP3A4 DRD1 DRD2 DRD3 DRD4 HRH1 HRH3 HTR1A HTR2B HTR2C HTR3A HTR7 NUTF2 OPRK1 RBP4 SLC6A2 SLC6A3 SLC6A4 SREBF1
Column: 41380_2020_1011_MOESM1_ESM.docx-2-HTR2A

Genes (61): ABCB1 ABCB11 ADRA1A ADRA1B ADRA1D ADRA2A ADRA2B ADRA2C ADRB1 AKT1 AQP4 BDNF CFP CHRM1 CHRM2 CHRM3 CHRM4 CHRM5 CNR1 CPB2 CYP1A2 CYP2D6 DRD1 DRD2 DRD3 DRD4 DRD5 FOS GABRA1 GSK3B HRH2 HRH3 HRH4 HTR1A HTR1B HTR1D HTR1E HTR1F HTR2A HTR2B HTR2C HTR3A HTR3B HTR3C HTR3D HTR3E HTR5A HTR6 HTR7 INS IRS2 KCNH2 NPEPPS NPY POMC PRL RGS7 SLC6A4 SOAT1 SREBF2 YBX3
Column: 41380_2020_1011_MOESM1_ESM.docx-3-HRH1

Genes (6): CYP2D6 DRD2 DRD4 HTR1B POMC SLC6A4
Column: 41380_2020_1011_MOESM1_ESM.docx-3-BDNF

Genes (15): CHRFAM7A CHRM3 CHRNA7 GRIN3A HTR2A HTR2C HTR7 OPRD1 OPRK1 OPRM1 SLC6A2 SLC6A3 SLC6A4 SNCA TMPRSS11D
Column: 41380_2020_1011_MOESM1_ESM.docx-4-CYP2D6

Paper: PMC7797705
